Paper: PMC11784897
Source: Rummagene, which extracts columns of genes from supplementary tables. Genes are given as human symbols even where the study used another organism, and not in the table's order.

Column: peerj-cs-11-2646-s001.pdf-0-Unnamed_0; peerj-cs-11-2646-s001.pdf-1-Unnamed_0; peerj-cs-11-2646-s001.pdf-2-Unnamed_0; peerj-cs-11-2646-s001.pdf-3-Unnamed_0; peerj-cs-11-2646-s001.pdf-4-Unnamed_0; and 3 more
Genes (10): C12orf57, C2, C3, C4A, C5, C6, C7, C9, PLAC8, SUPT20H
